Paper: PMC11696784
Gene lists read by software from the paper's tables and supplementary files (Rummagene). Names were converted to human gene symbols, whatever the organism studied; row order is not kept.

Column: main.nxml-Table_7-Factors; main.nxml-Table_8-Factors; main.nxml-Table_9-Factors; main.nxml-Table_A_11-Factors; main.nxml-Table_A_12-ID
Genes (10): F5, ATP5PF, F11, F3, F8, F12, F2, F7, F9, F10
